Source: Rummagene, which extracts columns of genes from supplementary tables. Genes are given as human symbols even where the study used another organism, and not in the table's order.

Genes (23): IFNA21, IFNL4, IFNL2, IRF7, CXCL11, IFNA4, CXCL10, IFNL3, IFNA16, CD274, IFNA5, PDCD1, IFNA8, IFNA17, IFNA13, IFNA6, IFNA2, CXCL9, IFNA14, IFNA1, IFNA10, IFNA7, IFNL1
Column: fimmu-14-1227648.nxml-Table_1-HGNC_symbol

Genes (23): IFNAR2, IFNA2, TAB1, IRF3, PRL, IFNB1, IFNG, NONO, MAPK1, TNF, IL1RN, IL27, IRF1, TLR9, STAT1, PAF1, BTK, IRF7, PDLIM2, TICAM1, TBK1, TLR7, IFNL1
Column: fimmu-14-1227648.nxml-Table_3-UPSTREAM_REGULATORS

Paper: PMC10795195
